Paper: PMC7085273
Gene lists read by software from the paper's tables and supplementary files (Rummagene). Names were converted to human gene symbols, whatever the organism studied; row order is not kept.

Column: ijmsv17p0773.nxml--Gene
Caption: methylation-driven genes incorporating 42 methylation-driven mRNAs and two methylation-driven lncRNAs were shown in Table **1**  Methylation-driven mRNAs and lncRNAs in LUSCATL3EID3HSPA1AKRT7ALG1LHOXB2ZNF701SMIM10DQX1ZNF382MKRN3RNF41TBX18MRPL49HIGD1AZNF418EWSR1GOLGA4ZSCAN18ME3TOR4AZNF335GON4LGPN1NDST1LYRM1ZNF880HNRNPUPKP1CLDN8GPN3STX12MAFGBIRC6NSMCE2IKZF5TIMM10BSLC35A5WDR61TCAIMRNF5UBE2D3HOXA10-ASLINC00857
Genes (41): UBE2D3 SLC35A5 NSMCE2 GOLGA4 GPN3 ATL3 KRT7 ME3 SMIM10 EID3 EWSR1 GPN1 LYRM1 HNRNPU CLDN8 TIMM10B TBX18 BIRC6 GON4L TCAIM PKP1 ZSCAN18 HIGD1A MKRN3 ZNF418 RNF41 SKIC8 MAFG NDST1 ZNF335 STX12 ZNF880 TOR4A ZNF701 HSPA1A DQX1 MRPL49 HOXB2 RNF5 IKZF5 ZNF382
